Source: Rummagene, which extracts columns of genes from supplementary tables. Genes are given as human symbols even where the study used another organism, and not in the table's order.

Genes (656): AASS, ABAT, ABCA5, ABCA7, ABCD4, ABHD14B, ABHD15, ABI3BP, ABLIM2, ABTB1, ACCS, ACE2, ACOT12, ACSF3, ACSM3, ACVR1B, ADAM28, ADAMTS13, ADAMTS15, ADAP2, ADARB1, ADD3, ADGRL1, ADHFE1, ADM2, ADPRS, ADSS1, AEBP2, AGBL2, AGBL3, AGPAT3, AIF1L, AIG1, AK7, AK8, AKAP6, ALDH3B1, ALDH3B2, ALOX5, ALPK1, AMBRA1, AMDHD1, AMIGO2, ANK2, ANKRD29, ANKRD37, ANKRD6, ANO9, ANTXR1, APBB1, APC2, APLP2, APOBEC1, APPL2, AQP5, ARG2, ARGLU1, ARHGAP24, ARHGAP35, ARL16, ARMC2, ARMC3, ARMCX5, ARMH1, ARSA, ARSD, ASAP3, ASB15, ATG4A, ATP2B3, ATP6V1B1, ATP7B, ATP8B3, AXIN2, B3GLCT, BAIAP2, BAIAP3, BCAM, BCAS1, BCAS4, BCL2, BDH2, BLVRB, BPHL, BRD8, BRF1, BRSK1, BTBD8, BTG1, C1S, C1orf116, C1orf216, C2orf81, C3, C6orf52, CA11, CALCOCO1, CALCOCO2, CAPN1, CAPS, CARD19, CATSPERG, CAV2, CBLN1, CCDC13, CCDC148, CCDC159, CCDC171, CCDC50, CCDC57, CCDC78, CCNDBP1, CD302, CD81, CD82, CDH13, CDH16, CDKL5, CELSR2, CEP250, CERKL, CES2, CFAP20DC, CFAP300, CFAP410, CFAP44, CFAP57, CFAP69, CFAP91, CFI, CFTR, CHRM4, CHRNB4, CHRNE, CIMAP1B, CIMIP2B, CIMIP6, CLDN10, CLDN19, CLDN2, CLEC16A, CLHC1, CLIC3, CLTRN, CLXN, CMBL, CNNM4, COL18A1, COL27A1, COPZ2, COQ8A, CP, CPAMD8, CPE, CPEB4, CPLANE2, CPM, CPNE1, CRACR2B, CREB3L1, CREBRF, CRY2, CRYAB, CRYM, CTNNAL1, CTNNB1, CTSF, CXorf38, CYP27A1, CYP39A1, CYP4V2, CYP7B1, D2HGDH, DAAM2, DAB2, DAW1, DCXR, DDO, DENND2A, DENND2B, DENND2D, DEXI, DGAT2, DGKI, DHDH, DHRS1, DHRS3, DHRS7, DISP3, DLEC1, DMPK, DNAH1, DNAH6, DNAI3, DNAJB13, DNAJC22, DOK2, DPP7, DPPA3, DPYD, DQX1, DRC1, DRC10, DRC2, DRC3, DSCAML1, DUSP26, ECH1, ECM2, EFCAB6, EFEMP1, EFHC2, EFHD1, EHD2, ELOVL2, EMP1, EMX2, ENO2, ENO4, ENOSF1, ENPP5, EPB41, EPS15L1, EPS8L1, ESAM, ETFB, ETV5, EVA1B, EVC, EVC2, EXD1, EXD3, EZH1, FAH, FAM110C, FAM117B, FAM167A, FAM78B, FAXDC2, FBP2, FBXO2, FGFR4, FKBP14, FKBP7, FLVCR2, FLYWCH1, FMO4, FMO5, FNDC5, FOXJ1, FOXO4, FOXRED2, FREM2, FUOM, FUZ, FXYD2, FYCO1, GAB2, GADD45G, GALNS, GALNT18, GAMT, GARIN5A, GAS2L2, GDPD1, GJB1, GLIS2, GLT1D1, GM2A, GNA14, GNAZ, GNG7, GPR108, GPR18, GRID2IP, GRK3, GRM4, GRTP1, GTF3A, H6PD, HACD4, HCAR1, HDAC11, HDAC5, HFE, HIBADH, HKDC1, HLF, HNF4A, HOGA1, HOOK1, HOXA3, HOXA5, HOXA6, HOXB5, HOXB8, HOXC4, HPCAL4, HPGD, HRCT1, HSD17B6, HSD17B8, HTR7, HUNK, IDS, IFT172, IFT56, IFTAP, IL13RA2, IL1R1, IMPA2, INPP5E, INSYN1, IQCE, IQCK, IQUB, IRX3, IRX5, ITFG1, ITGA4, ITGB2, ITIH2, ITPK1, IZUMO4, JAG2, KAT2B, KAZN, KCNH3, KCNQ1, KCTD19, KHK, KIAA1755, KIF9, KLHDC9, KMT5B, KRT14, KRT23, L3HYPDH, LARGE1, LBX2, LIAT1, LIMCH1, LIPA, LMF2, LRAT, LRRC1, LRRC36, LRRC56, LRRC71, LTBP3, LZIC, MALL, MAN1C1, MAN2C1, MAP3K15, MAP7D3, MAPK8IP1, MAPRE2, MAPRE3, MAVS, MCIDAS, MCOLN3, MCU, MEF2B, MELTF, METTL24, MFAP3L, MGMT, MIMS2, MIOX, MLXIPL, MMP13, MNMIP1, MOCS1, MPP1, MPP2, MPPE1, MSLN, MUC1, MYO15B, MYO5C, MYORG, N4BP2L1, NAALAD2, NAT14, NATD1, NCMAP, NDRG2, NECAB3, NEK11, NEK8, NFATC1, NHERF2, NKX1-2, NMB, NOD2, NOVA1, NPDC1, NPEPL1, NPHP4, NPTX1, NR1H3, NR3C1, NR3C2, OAT, OPRL1, OTX1, P4HTM, PAG1, PALM, PAPSS2, PARP3, PAX8, PBXIP1, PCBD1, PCP4L1, PCSK2, PDE1A, PDE4C, PDK3, PDZK1IP1, PEPD, PER2, PEX11G, PIGH, PIK3IP1, PITPNM1, PLA2G2C, PLAAT4, PLBD2, PLCXD3, PLD3, PLEKHB1, PLEKHS1, PLPP3, PMM1, PMP22, PNPLA7, PNPO, POU2AF2, POU2AF3, POU3F3, PPFIA4, PPIP5K1, PPM1K, PPM1N, PPP1R14A, PPP1R1B, PPP1R3C, PPP2R5A, PPP3CA, PRAM1, PRDM16, PRODH, PROM1, PRR15L, PRSS22, PRXL2A, PSD, PTPN22, RAB17, RAB36, RALGPS1, RANBP3L, RAP1GAP, RAPGEFL1, RARG, RBAK-RBAKDN, RBM41, RBP4, RBP5, RCN1, RDH5, RDH8, REEP6, RENBP, RFX2, RGS11, RGS22, RHBDL1, RIBC2, RILP, RIMBP2, RNASE4, RND2, RNF128, RNF215, RNF32, RNF39, RORC, RRAGD, RSPH9, RXFP1, SACK1E, SBSN, SCG5, SCN1B, SCNN1B, SCNN1D, SCTR, SDR16C5, SDSL, SELENOP, SEMA4G, SEMA5A, SEMA6C, SERINC4, SERPING1, SFTPD, SGSH, SH2D3A, SHC4, SIAE, SIGLEC1, SIPA1, SIX5, SLC16A10, SLC16A12, SLC16A2, SLC1A7, SLC23A1, SLC25A42, SLC26A11, SLC27A1, SLC27A3, SLC2A11, SLC35E3, SLC35E4, SLC36A4, SLC39A4, SLC41A3, SLC44A2, SLC5A9, SLC67A1, SLC6A12, SLC9A9, SLIT3, SMARCA2, SNAI3, SNPH, SORD, SORL1, SPA17, SPARCL1, SPATA6, SPTBN4, SQOR, SRD5A1, SSH2, SSPN, ST14, STAP2, STEAP2, STEAP3, STK33, STOM, STYXL1, SULT1A1, SULT2B1, SUSD6, SYNE3, SYT13, SYT5, SYT7, SYTL1, SYTL2, SYTL4, TBC1D9, TBXAS1, TCAP, TCEA2, TCP11L2, TEP1, TEX26, TEX264, TFAP2B, TKFC, TLE3, TMC4, TMEM116, TMEM140, TMEM145, TMEM150A, TMEM185A, TMEM220, TMEM222, TMEM38A, TMEM45B, TMEM59L, TNFRSF1B, TNIP3, TNNI3, TOX, TP53INP1, TRAF1, TRPM3, TRPM8, TSC22D4, TSHZ1, TSNAXIP1, TSPAN1, TSPAN5, TSPOAP1, TST, TTC21A, TTC22, TTC23L, TTC38, TTYH2, TXNDC16, TXNIP, UBE2H, UBE2Q2, UBE2QL1, UBL3, UBXN10, UCP1, UNKL, USE1, USH1C, USP49, VASN, VAX2, VPS37D, VRK3, VWA3A, WHRN, XG, XYLB, YPEL3, ZBED2, ZBTB7C, ZC2HC1C, ZDHHC1, ZDHHC15, ZFP30, ZFP36L1, ZFP82, ZFR2, ZFYVE28, ZHX3, ZMYND10, ZNF214, ZNF287, ZNF350, ZNF382, ZNF420, ZNF471, ZNF524, ZNF554, ZNF615, ZNF619, ZNF677, ZNF790, ZNF791, ZSCAN30
Column: JCB_201710058_TableS2.xlsx-Table_2-Unnamed_2
Caption: Table S2 (Excel file)

Genes (16): AMOTL2, ANKRD1, CCN1, CCN2, DOCK4, DUSP2, ESM1, HPRT1, PDGFB, RND3, RPS18, SEMA7A, SERPINE1, SLIT2, TGFB2, VEGFC
Column: JCB_201710058.nxml--Gene
Caption: genes. qPCR primers for canine and human genes are listed in Tables 2 and **3**  qPCR primers for human genesAMOTL2ANKRD1CTGFCYR61DOCK4DUSP2ESM1HPRTPAI1PDGFBSLIT2VEGFCRND3RPS18SEMA7ATGFB2

Genes (292): ABCA12, ABCB4, ACER2, ACTC1, ACTG1, ADAMTS9, ADCY3, ADM, AEN, AGO2, ANAPC4, ANKRD1, ANLN, ANXA13, ARHGEF39, ARID3A, ATAD2, AZIN1, B3GNT5, BAMBI, BLM, BTG2, BTG3, C5orf34, CBFB, CBX2, CCDC150, CCN1, CCNB3, CCND2, CCNE1, CCNF, CCNJ, CCSAP, CCT5, CDC25A, CDC25C, CDC42SE1, CDC6, CDCA3, CDCA5, CDCA8, CDK1, CDKN1A, CENPH, CENPI, CENPL, CENPN, CENPP, CENPW, CEP135, CEP72, CHAF1A, CHD7, CHSY1, CKAP4, CKS2, CLSPN, CMPK2, CSKMT, CTPS1, CYCS, CYRIB, DBF4, DCAF13, DCK, DCUN1D5, DDIT4, DDX39A, DHX15, DIAPH3, DLGAP5, DNA2, DOCK4, DPP4, DPYSL3, DSC3, DSCC1, DUSP2, DUSP5, DUT, E2F3, ECT2, EDIL3, EGLN3, EIF3B, EIF4A1, EIF5B, EME1, ENY2, EPB41L5, ERCC6L, EREG, ESCO2, ESM1, EXO1, F2RL1, FANCB, FANCI, FAR2, FBLN1, FBXO5, FGFBP1, FKBP4, FLT1, FOXA1, FOXM1, FZD6, GDF6, GEN1, GJC1, GMNN, GNG2, GPCPD1, GPRC5A, GTSE1, HASPIN, HAUS8, HECW2, HES4, HNRNPAB, HOXB9, HTR1D, IDH1, IFI44, IFRD1, IGF2BP1, INCENP, INHBA, IQGAP3, IREB2, ISG15, JPT1, KBTBD8, KIF14, KIF15, KIF18B, KIF5C, KIFC1, KLC2, KLHL23, KPNA2, KRT80, LDLR, LETM1, LHX1, LIFR, LONRF1, LRP8, LYAR, LYSMD3, MACROH2A2, MARCKSL1, MASTL, MCM3, MDFI, MDGA1, MEIS2, MELK, MEX3A, MIS18A, MKI67, MMP15, MMS22L, MSH2, MTBP, MTCL2, MTFR2, MYC, MYO19, N4BP2, NABP1, NAV2, NAV3, NCAPG, NDC80, NEK2, NIPAL2, NKAIN1, NME1, NOA1, NPTX2, NRBP1, NUDCD1, NUDT1, NUF2, ODC1, ORC1, ORC6, P2RY1, PABIR2, PALLD, PARP14, PARP15, PARP9, PCDH7, PCLAF, PDGFB, PFKFB3, PHF19, PIGW, PISD, PLAUR, PLEKHJ1, PLK1, PPARGC1B, PPAT, PPIF, PPIH, PPRC1, PRC1, PRR11, PRR14L, PRSS12, PRSS23, PSAT1, PTK2, PTMS, PVR, RALA, RANBP1, RANBP10, RAP2B, RASL11B, RECQL4, RGS2, RHOJ, RND3, RNF4, RPL22L1, RTP4, RUNX2, SARNP, SASS6, SDC1, SEMA7A, SERPINE1, SERTAD4, SFN, SGO2, SH3PXD2B, SHARPIN, SHCBP1, SLC15A2, SLC16A6, SLC24A5, SLC25A25, SLC25A32, SLC30A9, SLC38A1, SLCO3A1, SLCO5A1, SLIT2, SMC2, SPC25, SPDL1, SPECC1, SRPK1, SRPX2, STC2, STMN1, SULF2, TACC3, TAGLN, TBC1D31, TF, TICRR, TIMM8B, TIMP3, TLNRD1, TMC7, TMEM165, TMEM33, TMEM65, TONSL, TOP2A, TPM4, TPX2, TRIP13, TSPAN13, TUBB, TUBB2B, TUBB6, UBA6, UBASH3B, UBE2S, VDAC2, VEGFC, WIPI1, ZDHHC23, ZGRF1, ZWILCH
Column: JCB_201710058_TableS1.xlsx-Table_1-Unnamed_2
Caption: Table S1 (Excel file)

Genes (187): AASS, ABCA5, ABLIM2, ACE2, ACOT12, ACSM3, ACVR1B, ADAM28, ADAP2, ADD3, ADRA2A, ADSS1, AGPAT3, AIF1L, AK8, ALOX5, ALPK1, AMDHD1, ANK2, ANKRD6, APOBEC1, AQP3, ARHGAP24, ARMC3, BAIAP2, BCAS1, BCL2, BDH2, BPI, C1S, C3, C6orf52, CCDC159, CCDC50, CCL17, CD302, CDH16, CDKL5, CFI, CHRM4, CIMIP6, CLDN2, COPZ2, CP, CPAMD8, CPM, CPNE1, CREB3L1, CREBRF, CRYM, CTNNAL1, CYP27A1, CYP4V2, CYP7B1, DCXR, DGAT2, DHDH, DHRS3, DNAH1, DNAJB13, DPPA3, DRC1, DUSP26, EMP1, ENO2, ENOSF1, EPB41, EPHX1, EVC, EXD3, FAXDC2, FOXJ1, FUOM, FXYD2, FYCO1, GARIN5A, GLT1D1, GM2A, GNAZ, H6PD, HFE, HLF, HNF4A, HOXB5, HYAL1, IDO1, IFT56, IL13RA2, ITGA4, LRRC71, LTBP3, MAPRE2, MCU, MEF2B, MFAP3L, MIOX, MOCS1, MSLN, MYO5C, N4BP2L1, NCMAP, NDRG2, NOD2, NOVA1, NPHP4, PALM, PAPSS2, PCBD1, PCP4L1, PDE1A, PDE4C, PER2, PEX11G, PIGR, PIK3IP1, PLA2G2C, PLAAT4, PLPP3, POU2AF2, PPP1R14A, PPP1R3C, PRODH, PROM1, RALGPS1, RANBP3L, RAP1GAP, RCN1, RIMBP2, RNASE4, RNF128, RPS6KA5, RSPH9, SACK1E, SCG5, SCN1B, SCNN1B, SDSL, SELENOP, SEMA5A, SFTPD, SIGLEC1, SIPA1, SLC16A2, SLC1A7, SLC25A42, SLC27A3, SLC36A4, SLC44A2, SORD, SPATA6, SPTBN4, SQOR, SSPN, STK33, SYNE3, SYT13, SYTL2, TBC1D9, TBXAS1, TCEA2, TIMP1, TLR5, TMEM145, TMEM59L, TNFRSF1B, TNIP3, TNNI3, TOX, TSPAN5, TSPOAP1, TTC38, TTYH2, UBL3, UBXN10, UCP1, USH1C, VRK3, VWA3A, WHRN, ZBED2, ZFP82, ZNF287, ZNF350, ZNF382, ZNF420, ZNF471, ZNF790
Column: JCB_201710058_TableS4.xlsx-Table_4-Unnamed_2
Caption: Table S4 (Excel file)

Genes (191): ABCA12, ABCB4, ACER2, ADAMTS9, AEN, AGO2, AKAP13, ALG13, ANKRD1, ARHGAP39, ARMH4, ARRDC4, ATF3, BAMBI, BATF3, BLOC1S4, BTG3, CAP2, CCM2, CCND1, CCNE1, CCNJ, CDC25A, CDC42EP5, CDKN1A, CEP135, CEP170, CHD7, CHST3, CKAP4, CKB, CMTM7, COMMD5, COX18, CPNE7, CRELD2, CSKMT, CSNK1E, CTPS1, CTXN1, CXCR4, CYCS, CYP21A2, CYP26B1, CYRIB, DBN1, DIDO1, DLL4, DLX3, DOHH, DPYSL3, DUSP2, EDEM1, EDIL3, EMC6, ENTPD4, EPB41L5, EPHA2, ESM1, EXOSC4, F2RL1, FAM120C, FAT1, FKBP4, FLT1, FN1, FOXA1, FRYL, FTL, FZD8, GDF6, GLI4, GNG2, GPCPD1, GPR68, GRPEL1, GRWD1, H2AX, HECW2, HOXA11, IFRD1, IKZF2, IMP3, IREB2, JAG1, JPT1, KBTBD8, KCTD15, KIF21A, KLC2, KRT10, KRT80, LETM1, LHX1, LIFR, LONRF2, LRATD2, LRP12, LRP8, LRRC24, LUC7L, MDFI, MDGA1, ME3, MEIS2, MEX3D, MIB1, MLLT11, MMP15, MRM1, MTCL2, NAV2, NAV3, NBEAL2, NETO2, NOL6, NOTCH1, NPTX2, NRBP1, NTAQ1, OBSL1, ODC1, ONECUT1, P2RY1, P3H4, PALLD, PDGFB, PER1, PFN2, PHLDA1, PIGW, PLAUR, PLEC, PLEK, PMAIP1, PMEPA1, POGLUT2, POLR2A, POLR3D, POLR3G, POLR3K, PPARGC1B, PPP1R16A, PPP6R1, PPRC1, PRR14L, PRSS12, PRSS23, PTRH1, PVR, PXDC1, QDPR, RAP2B, RASL11B, RASSF8, RDH13, RECQL4, RGS2, SDC1, SEMA4C, SEMA7A, SERPINE1, SFN, SH3PXD2B, SLC25A4, SLC7A6, SNAPC3, SPSB4, SRM, SRPX2, STC2, TF, TFAP2C, TGFBI, TIMM8B, TIMP3, TMEM65, TNFRSF12A, TRIM35, TSPAN13, TUBB2B, UBA6, UBE2S, UBR4, USP11, YWHAG, ZBTB20, ZDHHC23, ZIC5, ZNF7, ZNF704
Column: JCB_201710058_TableS3.xlsx-Table_3-Unnamed_2
Caption: Table S3 (Excel file)

Paper: PMC6122998
